Paper: PMC4854299
Source: Rummagene, which extracts columns of genes from supplementary tables. Genes are given as human symbols even where the study used another organism, and not in the table's order.

Column: v1.xml-Table_1-Gene_name
Genes (5): CD38 HNRNPU RC3H2 RPS23 RPS6
